Paper: PMC11289754
Gene lists read by software from the paper's tables and supplementary files (Rummagene). Names were converted to human gene symbols, whatever the organism studied; row order is not kept.

Column: sc4c01439.nxml-Table_2-formulation
Genes (9): F7 F3 F8 F10 F5 F2 F9 F11 ATP5PF
